Paper: PMC3087888
Gene lists read by software from the paper's tables and supplementary files (Rummagene). Names were converted to human gene symbols, whatever the organism studied; row order is not kept.

Column: v1.xml-Table-Gene
Genes (12): TSSK3, CHEK1, EEF2K, PLK1, PARP2, FGFR4, WEE1, DUSP7, RAPGEF3, COASY, CDC27, CENPE
